Paper: PMC5596493
Source: Rummagene, which extracts columns of genes from supplementary tables. Genes are given as human symbols even where the study used another organism, and not in the table's order.

Column: 13058_2017_901_MOESM2_ESM.docx-2-Recent_alcohol_consumption_0_-_10_vs_0_g_d
Caption: higher BMI, were less likely to drink alcohol and were diagnosed more recently (i.e. **2**)  Comparison of study population characteristics in the NHS/NHSII and TCGA. Table S2. Characteristics of invasive breast cancer cases by recent alcohol consumption in the TCGA. Table S3. Top 10 ranked differentially expressed probes by recent alcohol consumption in the NHS and the NHSII. Table S4. Enriched gene sets (FDR 0.05–0.1) by recent alcohol consumption in ER+ tumors in the NHS and the NHSII. Table S5. Enriched gene sets (FDR 0.05–0.1) by recent alcohol consumption in ER- tumors in the NHS and the NHSII. Table S6. Enriched gene sets by alcohol consumption in stage II/III ER+ tumors in the NHS and the NHSII. (DOCX 56 kb)
Genes (23): PFDN1, ATPAF1, TCP11, NUAK1, MAPRE2, IRF2, CPN2, RBP7, MERTK, CFAP20DC, SRD5A3, ABHD13, ZNF185, GIMAP6, LRRC27, CLBA1, IDS, LCE3E, FZD2, GAN, NFU1, DRAM2, CD300C

Column: 13058_2017_901_MOESM2_ESM.docx-2-Recent_alcohol_consumption_10_vs_0_g_d
Genes (18): CT45A6, ZNF185, TMEM127, GARIN3, TRAM2, LDOC1, ZNF441, C1orf116, GTPBP6, PROCA1, ASB16, SLC25A47, HEY1, TNFRSF11B, ASPN, GPBAR1, EXOSC9, MAPRE2
